Paper: PMC4108313
Source: Rummagene, which extracts columns of genes from supplementary tables. Genes are given as human symbols even where the study used another organism, and not in the table's order.

Column: pone.0097061.s002.docx-0-Sample
Caption: 12 and West Siang (n = 9) on the basis of their geographic origins (**Table S1**)  Arunachal and bonnet macaque samples used in the study and their sites of origin. (DOCX)  Click here for additional data file
Genes (13): PSMD1 RPS13 RPS15 RPS16 RPS17 RPS18 RPS19 RPS20 RPS21 RPS23 RPS24 RPS25 RPS26
